Paper: PMC10239497
Source: Rummagene, which extracts columns of genes from supplementary tables. Genes are given as human symbols even where the study used another organism, and not in the table's order.

Column: 41598_2023_Article_35569.nxml--Gene; 41598_2023_Article_35569.pdf-0-Gene
Caption: Sensitivity Broad Range Assay kit (Thermo Fisher Scientific). Complementary DNA was reverse transcribed from **1**  Primer sequences18SREX1NANOGOCT-4Ki67LEF1CTNNB1WNT2WNT2BWNT5AWNT5BWNT9AWNT10BTMEFF1CXXC5BMP-2TGF-β1HEY1HES1LFNGRUNX2OSXCOL1A1ALPOCNOPNPPARGLPLSOX9COL10A1
Genes (22): BGLAP COL10A1 COL1A1 CTNNB1 CXXC5 HES1 HEY1 LEF1 LFNG LPL NANOG PPARG RUNX2 SOX9 SPP1 TMEFF1 WNT10B WNT2 WNT2B WNT5A WNT5B WNT9A

Column: 41598_2023_35569_MOESM5_ESM.xlsx-Matrix_normalized_Template-Unnamed_1
Caption: Supplementary Information
Genes (15): BGLAP CXXC5 HES1 HEY1 LEF1 LFNG RUNX2 SPP1 TMEFF1 WNT10B WNT2 WNT2B WNT5A WNT5B WNT9A
